Paper: PMC10813760
Source: Rummagene, which extracts columns of genes from supplementary tables. Genes are given as human symbols even where the study used another organism, and not in the table's order.

Column: bioengineering-11-00045.nxml-Table_3-Gene_and_Pathway
Genes (32): ABCA1 ABCA7 ADAM10 ADRB1 APOE APP BIN1 CASS4 CD2AP CD33 CELF1 CLU CR1 ECE2 ECSIT EPHA1 ESR1 FERMT2 GNB3 INPP5D MAPT MEF2C MPO MS4A6A NME8 PICALM PSEN1 PSEN2 PTK2B SORL1 TREM2 ZCWPW1

Column: bioengineering-11-00045.nxml-Table_4-Enzyme
Genes (13): ACE BACE1 BACE2 ECE1 ECE2 IDE LIPH MBP MMEL1 MMP14 MMP2 MMP9 PLG
